Paper: PMC11839662
Gene lists read by software from the paper's tables and supplementary files (Rummagene). Names were converted to human gene symbols, whatever the organism studied; row order is not kept.

Column: fimmu-16-1538127.nxml-Table_3-CHEMOKINE
Genes (15): CCL1 CCL2 CCL3 CCL4 CCL5 CXCL1 CXCL10 CXCL11 CXCL2 CXCL3 CXCL5 CXCL6 CXCL8 CXCL9 PPBP

Column: fimmu-16-1538127.nxml-Table_3-RECEPTOR
Genes (5): CCR2 CCR5 CCR8 CXCR2 CXCR3
